Paper: PMC7978421
Source: Rummagene, which extracts columns of genes from supplementary tables. Genes are given as human symbols even where the study used another organism, and not in the table's order.

Column: abd9153.nxml--Peptide_chimera
Caption: ASF1A [hASF1A(1-156)] of 0.13 ± 0.04 μM as measured by isothermal titration calorimetry (ITC) (**Table 1**)  Binding affinities and thermodynamic parameters of peptides/chimeras for hASF1A determined by ITC measurements and NMR spectroscopyP1P2P3P4C1C2C3C4C5C6C7C8C9C10
Genes (9): C12orf57, C2, C3, C4A, C5, C6, C7, C9, SLC10A4
